Source: Rummagene, which extracts columns of genes from supplementary tables. Genes are given as human symbols even where the study used another organism, and not in the table's order.

Genes (7): MT-CO3, MT-CO1, MT-ND6, MT-CYB, MT-ND2, MT-ND4, MT-ATP6
Column: fcvm-09-832136.nxml--Unnamed_3
Caption: 0.01–0.83, and T5543C (OR: 0.19, 95% CI: 0.0–0.95) as the protective factors of AMS (**Tables 9**)  Mutation sites with conservation index ≥ 0.80MT-TWMT-TL2MT-RNR2MT-ND2MT-ND4MT-ND6MT-CYBMT-CO1MT-CO3MT-ATP6

Paper: PMC8916122
